Source: Rummagene, which extracts columns of genes from supplementary tables. Genes are given as human symbols even where the study used another organism, and not in the table's order.

Genes (1710): ARID3B, RAP1A, PABIR1, TRAK1, ZNF398, PSD3, FAM107B, PICALM, DUSP16, METTL3, GTF2E2, LMBR1, RC3H2, CHM, CSNK1A1, SHTN1, CERS5, PUM2, TLE5, MYH11, IQSEC2, FERRY3, CPSF6, NXF1, PAPOLA, DUSP5, CDC14B, FOXF1, FLT3LG, RNF146, NECAB3, RALBP1, UBE2D3, SNAPIN, ZCCHC24, KLF9, GNA11, MCL1, SMUG1, FKBP7, SCNN1A, NEK7, CEP57L1, PSKH1, MBP, SORBS3, DHDDS, ODF2, NRF1, CHCHD7, E2F6, FRS2, HES6, LNX2, JUND, MLLT10, DUS4L, CDKN1A, KHDRBS1, RNF14, HS2ST1, ANP32B, PLPPR2, ZFYVE16, USP12, PLLP, ZHX1, SRPK2, CCNL1, ATG10, CHST6, CACUL1, TBC1D13, NUS1, HELZ, BNIP2, PCGF5, CEBPG, AK9, CBLB, TUBGCP3, SRSF9, LSM1, HAPSTR1, MFF, CHD1L, FOXJ2, DAZAP2, TTC39C, RPS20, FKBP5, PLEKHH1, TACC1, OSBPL9, HDAC7, TTC3, RPS6, CBX4, ATL1, RPP25, ZNF318, RCHY1, RGS10, ADD3, CXCL8, DNAJC9, LYRM4, ELK1, G3BP1, TFF2, TRIM33, ATP2C1, PPP1R18, PIGK, ZCCHC3, LPGAT1, MAP4K4, SEC24A, EBAG9, MATCAP2, RPL23, CABLES2, ACTR3B, DCBLD2, E2F5, RBMS1, RBM15, CBFB, ZFP1, PACS1, CCZ1B, ZNF385A, TASOR, EHBP1, NPAT, SOX15, EIF4A1, ZEB1, MLXIP, HNRNPA0, RFWD3, E2F3, PURB, DUSP22, LRPPRC, EIF2AK1, CENPV, EHD2, U2SURP, BIRC2, CDYL, IL1R1, ZNF232, RAB28, CDYL2, STRADB, REEP5, MYNN, LY6G5C, ZNF92, OSBPL1A, JMJD1C, XPR1, TRIM13, XK, UBR4, ATG13, ZBTB6, RBSN, TMED2, KATNBL1, ZNF548, ETV4, MMRN2, NAB2, SF1, DCAF10, COQ2, BCL10, BCL9L, BTBD3, NANOS1, PCNT, MSI2, ZNF146, EDEM1, UBQLN4, PPP1R8, SCYL2, CYP27B1, CDC42BPA, AMFR, VAMP1, DYNLT3, AP1M1, MTMR12, RPS16, UGCG, TMC6, PCGF2, ATPAF1, PRKRA, DENR, NSD3, SLC25A51, PEA15, SEC14L1, PITPNA, DYRK3, PSME3, SGK3, ZNF550, USP46, PFDN4, YY1, HINT3, LHX2, ARIH2, NTN4, PARN, CPNE2, UHRF2, UBE2G1, VAMP7, MTMR1, CCNG2, MIEN1, PSME3IP1, SAXO6, NIPA2, ZBTB34, WDR26, RNF38, NR4A1, ZBTB35, STAU1, RCBTB1, CREB1, SIAH2, SPINK13, C9orf72, ZNF592, MAPKAP1, INPP5E, SYNJ2BP, NR1D2, TNPO3, PRKAA1, ADARB1, AIMP2, B4GALT5, ZNF333, IQGAP1, RPL35A, TIMM22, PHF12, ZBTB25, ARF5, MRAS, FGD6, BID, RHOG, EIF4E3, RHOT1, SLC71A1, BOD1, SRSF11, FOXN3, FAM177A1, SLC19A2, TUBE1, CNIH1, MCPH1, PDE6D, RABL2B, GGA2, HDAC4, SPIRE2, KHNYN, STRN4, SNX13, ARG2, UBE2Q1, MGLL, OTUD4, SRRM2, ACER3, ANKEF1, SPPL3, DPH2, DNAJC10, RPL4, SOX7, PWWP2B, RABGEF1, NSMCE4A, ZMYND19, DNAJA3, DNAL4, KLF7, GNAI1, SSU72, SMARCC2, DNAJB6, SLC25A32, PDE8A, PPARGC1A, NUDT3, RNF7, ITGB1BP1, CCN1, RAB8B, UBE2E3, ZNF32, ISCA1, ATOH7, DGKE, DLX4, H2AX, EPHB4, ZNF580, STX6, TWSG1, SEL1L, LMBR1L, MICALL1, CBX5, HDDC2, TMEM18, RTL8C, ZDHHC23, PTGR3, CHRAC1, AKAP10, NOL7, GOLPH3, GLCCI1, HDAC2, LRRC41, SLC35G1, LMO4, SLC36A4, FOXP1, BLOC1S3, MCUR1, CUX1, AFAP1, ENY2, BCL9, QDPR, ATP13A3, UBE2F, SPAST, TSEN15, RAD54L2, SPTAN1, ATF4, PITX2, GADD45A, TNRC6B, ZNF326, FAM120AOS, POFUT1, NAB1, GGPS1, STK35, BBOF1, FOXM1, PGAP4, PAX8, ASPH, EI24, GATAD2A, ZNF493, ACTR2, RP2, NFKBID, ZNF831, PRKX, MOB3A, NPHP1, NR6A1, TSPAN13, YTHDF3, RRAS2, CSGALNACT2, MMD, SLC6A16, TOR2A, INPP1, MAML1, ULK3, MAP2K4, PKM, RETREG2, SNX5, PI4K2B, LZIC, TRAM2, UBE2J2, SRD5A1, DNAJC27, RGMB, CAMTA2, ACVR1B, PSMA3, ENSA, DCAF7, MTAP, PNISR, UBE2E1, MARVELD1, SENP1, EIF4E, PAFAH1B1, MTA1, MIMS2, EPB41L2, BMP2, MTFR1, KATNAL2, UBE2D1, ABLIM2, ENTREP3, FKRP, ELL3, RNF34, ZNF511, TEX261, CBFA2T2, CCND3, ZNF444, MAP7, ABCC4, ZYX, ARL5A, PAWR, SLC35D4, IFT25, TMEM39B, PDE4DIP, UBAP2L, NAP1L4, EZH1, ZNF544, H2BC21, B4GALT7, NDEL1, PLSCR3, RYBP, AGPAT1, PTPDC1, THOC7, PLEKHF2, NBPF9, CSNK2A2, SP2, CDK17, ZNF302, PTAR1, OSBP2, MAPK6, ZDHHC9, NFIA, THEM4, SPAG16, RPL10, SRSF1, TTC14, RPRD1A, PEX13, SNX12, GLIS3, MCTP2, RAB33B, RYK, H2BC5, POGK, PLCXD2, ATG5, LYPLA2, DDB2, ORC6, IL6ST, SBF2, RAB1A, RNF41, ADO, GTF2H1, KLF3, NFYC, SLC25A37, DAP, MEX3C, TGFA, KCNC4, R3HDM1, LGR4, IPO7, TSACC, TFE3, DNAL1, ETF1, UROS, PMS1, SOS1, MAP2K3, TCF12, CRTAP, VPS72, LTAP1, HEBP2, ZNF107, PPP1CC, TSC22D4, ENTR1, KLHL12, ZSCAN5A, COPS8, SLC25A39, FKBP1A, RAP2C, TPD52, NTAN1, PPP2CB, TP53INP1, CTDNEP1, TLNRD1, TPM1, FAM199X, MXD4, PFKFB2, PTBP1, DBNDD2, GLIPR1, EIF4H, PI4K2A, F2RL2, TFAP2C, SMARCD1, PTGS2, VTI1B, H1-0, CNOT7, NDST1, IKBIP, RARG, MED28, GGCT, MOB3B, TACC2, KATNAL1, PEX19, PLK4, CTDSP1, TPM4, UBE2L3, RABGAP1, BCL2L2, ZMYND11, SCAF11, CMTM6, PSMC3IP, RSBN1L, DCK, PPIA, GPR160, ATG7, HSPA14, AP1AR, TCEAL4, ZSCAN12, PTPN21, SS18L1, PIGF, KIAA1549, GOPC, KMT2E, MEMO1, RNF11, KCTD3, ARAF, BCAR1, ABCC5, SLC25A40, SLC16A5, RFK, NFATC3, DPP8, SPG21, MALT1, RALGAPB, PPP2R5C, CDK5R1, GATAD2B, UBP1, AMOTL2, IKZF4, TMEM268, VGLL4, AKIRIN2, KDELR3, NR2F1, UQCRB, SNX6, ZNF561, STK17A, PCED1A, GPR107, SNRNP25, TRMT2B, TIGD1, SHOC2, SLC9A6, WNT3, HNRNPD, TRIM52, PPM1A, TAF4B, SMAD5, DYRK2, SLC35C1, COA8, TTLL4, ZBTB4, GIGYF2, FBXO30, MPL, GANAB, SPG7, BDH1, DLGAP4, THAP11, SLAIN2, RAB3IL1, ST7, SLC9A5, CPEB2, UBXN8, TIGD2, SSB, CDK19, C6orf89, XRN1, MTCP1, DDN, TRERF1, GDAP1L1, CHST14, MAZ, MAL2, RASGEF1A, ZNF436, PRPF3, RNF8, MTHFD2L, CCSER2, HECTD2, DOCK9, DGKD, SKIL, BET1L, ARF6, TCEA3, CYB561D1, ASXL2, MTF2, MATR3, FHIP2A, CHODL, SSBP1, ARMC7, ABLIM1, CHD8, DONSON, CUL1, LEAP2, RCC1L, ELF2, PHTF1, KHDC4, LYN, ABHD6, ADA, TNPO2, MBD2, CCDC18, MDM4, FAM114A2, JAZF1, RAD51D, FAM135A, PDE7A, TOP3A, OSTM1, TATDN2, PHF10, ZNF185, OARD1, RFX5, RPL5, RCN2, UBE2J1, CAAP1, CERT1, SPATA2, PAXBP1, OAF, WAC, WNK4, ZNF174, RALB, TNRC6A, DYRK1A, ZFP91, NIPA1, RNASEH1, ANKRD29, THUMPD3, CDK2AP2, EIF4EBP2, RXRA, TNKS, SIAH1, SH3YL1, SLC35D1, SOCS7, FTH1, LNPEP, RDH5, GRK6, TMEM167B, SEMA4D, TGFBR3, RPRD2, FAM174C, CDCA7, RHOQ, PRDX6, ABHD13, MKNK2, ORMDL1, DNMT3A, STC2, TCF20, ERG28, NUP50, PGM2L1, UBE2R2, AHCYL1, STK4, STX16, MED31, TCEA2, PRRC2B, NRG4, ISCA2, H4C14, PLAGL2, RANBP9, SRSF3, RPS6KB1, PIP4P1, ATP6V1G1, TMEM126B, PPP2R5A, NHSL3, PGRMC2, PITHD1, CDC37L1, HYCC1, PHF3, TRAPPC10, RCC1, SEC24B, GOLGA7, PIK3CB, FGFR1OP2, RPL7, JRK, MAP3K3, NFIC, TFAP2A, BRAF, MAPK9, KCMF1, CXADR, HECA, TMEM9B, TPST2, TMEM33, SLC35B3, CIDEB, CAV2, EIF4E2, ZNF292, CCNY, ZNF623, ATF2, RBBP8, RIF1, OPN3, CHST5, BARX1, PNRC1, MYLIP, SCAMP2, WWC2, ARL8B, COX20, SUMO3, TANK, RABL3, ARHGEF12, CNOT6L, CXCL2, PTP4A3, CRTC3, ASB7, INSIG1, MECP2, UBXN6, FARP1, PIP4K2B, KRTCAP2, USP45, CBX1, SAYSD1, DMKN, MRPS6, MAX, CTDSP2, FBXO42, FBXW11, LYSMD1, YTHDC2, CLCN6, SAT1, PPP1R26, SLC10A3, ARPC4, PHF2, HACD2, WDR89, PLAGL1, GDAP1, STRIP2, ARCN1, TCF19, RNF24, TLCD3A, SEC61A2, TSPAN14, NBR1, DENND10, BTG1, CCAR2, PPP2R2D, AKT1, POPDC3, SIVA1, NAGA, TAF12, ZNF23, TAX1BP3, ANKRD10, ATOSB, ZDHHC13, ZFAND5, PPP4R1, DUSP7, CDKL1, RNF125, MOSPD3, RAP1GAP2, ZBTB1, TARBP1, BLTP1, SPIN2B, ZBTB24, RABGGTB, FERMT1, BAZ2B, MDFIC, ZMYM4, RPS14, PABPC1, NCOA2, SNX11, TRIM23, SREBF2, ZNF664, TMEFF1, PLEKHA1, PTMS, AREG, ARHGAP23, VPS37C, ELF4, MASP2, UBL3, DEXI, DENND11, IQCB1, MTCL1, STX3, PIM1, TUBB1, ARFGEF1, POM121, UBQLN2, B4GALT6, TLK2, NSMCE3, MAFG, SMAD7, PCGF6, ITPK1, E2F4, MTMR7, SUPT4H1, RRP12, ZNF395, TWF1, IGDCC4, TMPO, GHRL, RUNX2, NLRC4, CTNS, VANGL1, H2AC18, DESI2, SLC25A22, TAF4, F8A1, ACOT2, PTEN, SPRY4, TET2, RCOR3, CREBZF, ZNRF2, TRPA1, PIAS3, LDLRAP1, MMP19, PELI1, TRAK2, CNPY3, TMEM39A, USP31, CYTH1, ZNF280B, SRSF4, ITPRID2, UPF3A, PRXL2C, BCL7B, MIB2, CSNK1E, TBX3, SLC39A8, KDM5B, BCL2L11, PPT2, ZDHHC6, PPP1R36, SCMH1, AKAP11, RFC1, FBXW4, CYP26B1, STX17, EFHC1, VPS54, SERTAD2, HIVEP1, PARD3, VWA8, BAG1, PSMD9, BRIP1, TMEM165, SIDT2, PLAT, TMEM237, PKD2, CD276, MTMR2, FSTL1, PPARG, ABI2, POLR2D, C19orf12, PHTF2, ZNF367, VCPKMT, SLC12A2, STK24, PPP6R3, HOXA3, IPO8, THUMPD2, CDC42SE1, TMX4, TTLL5, TMEM183A, MRPS25, CHPT1, IRAK1, DERL1, SNRPD1, CHKB, BCAP29, CENATAC, PEX11B, CANT1, ATP2A2, BACH1, HTATIP2, PDZD8, CDS2, PDPK1, SVIL, PLAG1, PPFIBP1, NDST2, RCAN1, PIGA, NFRKB, CCDC34, FBXO41, SLF2, WRNIP1, RBPMS, WBP1L, GBA2, TMX3, SNX16, DEPDC1, CCDC50, CDC34, FAM217B, QTMAN, TCEA1, KLF12, RALGPS2, PLEKHA3, SACK1A, POC1B, RBM18, ING1, ZEB2, MTUS1, GSK3B, PDCD5, PEX26, BRPF3, NPDC1, METTL4, SMAD1, ELK3, B3GNT5, FAM53C, RAD17, TBC1D14, ALG13, TSKU, SNX10, GNA13, SIX2, GMFB, SPRY2, ZNF267, FZD4, ARID1A, PANX1, UBE2V1, MIDN, DESI1, BACE1, CALM1, PDXP, FAM13B, PRKCE, MTPN, GAS1, TTF2, MEF2A, BPNT2, RAP2A, PDCD6, TCTA, MN1, E2F2, R3HDM4, TYMS, DIO2, SYNPO, FLOT2, CFL2, TENT4A, BAG5, CPNE1, SUSD6, TXNDC16, SMARCA2, ZMAT3, NSD1, ZBTB2, SNAP29, CRY1, CHD2, RNF26, TC2N, ABCC6, ZNF207, KDM3B, YPEL3, TBC1D20, CREBL2, IL23A, NSMAF, ZDHHC17, BIVM, UBE2E2, PRMT6, ARHGAP32, AGPAT5, TAOK1, PA2G4, CMTM4, HMGXB4, ZDHHC4, PMAIP1, TIRAP, GTF2A1, PPP1R11, GAPDHS, VEZF1, SFXN3, SPRED1, SAV1, RBM4B, NCOA3, TCF3, PAQR4, NME4, VAMP2, RDH14, ZKSCAN8, NINJ2, RAB31, UNG, TNFRSF12A, UBXN2A, NLN, ZXDB, PCGF3, GID4, ANGEL1, MAPK8, ZBTB22, IGF1R, RBL2, RAB27A, TRIB1, ZMIZ1, PPP4R2, LATS2, SPRED2, FOXL2, RBMS2, CPA4, EPOR, BICRAL, GOSR2, AOPEP, RAB2B, PHC2, CREM, BRI3, BUB1B, SHLD2, TUT1, FNBP4, GCA, TBC1D22B, SH3BP4, DDHD2, AKT1S1, ADNP, TXNDC11, GNG12, CDC25B, DPAGT1, RNF19A, HOXA10, U2AF1L4, SFXN4, ZNF473, RAD52, APEX2, GRB10, SESTD1, IRAK4, PBX3, ADCK2, SLC20A2, RALA, CCNB1IP1, ZDHHC3, METAP2, TMEM47, NDFIP2, WASF1, PHACTR2, FBXL14, TLK1, TNFAIP8, ADIPOR2, DEDD2, SAP30L, PBX1, OAZ1, STK38L, GOLGA5, FBXL4, PAQR7, RUSC1, RABL2A, SLC22A3, XPA, ORMDL3, PRUNE1, TRAM1, FGF18, SOX4, TAF5L, LRRC14, EP300, H4C8, RAB3IP, URM1, UHMK1, HOOK3, PRKAB2, DCLRE1B, SNRNP27, CDC25A, UBIAD1, ENTPD4, SERPINB6, NKIRAS2, OGFRL1, CATSPER2, CFAP263, RAB27B, HMGN4, PRMT7, POU2F1, EXOC5, PSMD7, NFIB, YBX3, RNF10, SOCS5, CLDN12, IGSF10, PPP6C, CDK8, PIK3R2, CCNI, ARL4A, DPH3, NFKB2, VPS4A, BRD10, KDSR, REV3L, RRP7A, EGLN1, IP6K2, PTPN14, RAB5B, TGIF2, SLC31A2, SMIM11, PHYH, WDR24, SNX17, STYX, DVL3, PABPC4, KLHL15, PLPP5, UBN1, SMAD2, EDNRB, SERAC1, TUBG2, MIER2, ST3GAL2, PHF21A, POLR2E, HOXC9, MSL3, KCNK1, MBD6, STX7, UBE2D2, SKA2, BSCL2, SNX24, TRIM14, SNX25, OGT, CHD9, LSM5, TNFSF13, MGAT1, SMARCAD1, BRWD1, HAS3, ARL2BP, RSRP1, ZMYM2, SMG7, STRBP, FCGR2A, PEX14, CDKL3, YES1, DNAJC4, TEAD1, RSPH1, RNF144B, ARFGEF2, PRRG4, ARMC10, SIN3A, TRAPPC6B, EAF1, ATXN3, RRM2B, PHF20L1, YAP1, GDF11, NSD2, UBE3C, CES2, KIAA1958, ATG3, DYNLL2, CD24, ATF7, SPAG1, CRYL1, EPB41L4B, TSPAN12, DDA1, NACC1, ENOX2, KLF13, GLUD1, THTPA, CDC73, CREB5, LRP10, ALOX12, PPARA, SOCS2, RAB22A, REEP1, KRAS, PABPN1, FAABTP, GFPT2, SERF1A, MAPKAPK2, ICMT, FAM89B, VPS13B, TUSC1, BAX, PTPN9, SGO1, NCS1, SLC29A2, RPS6KC1, TCFL5, RNF139, UBE2N, SSH1, ZBTB5, BRMS1L, NCSTN, TMEM138, DCAF12, GLCE, FCHSD2, PIGW, NFAT5, FIBCD1, TFDP1, PHACTR4, C6orf136, PNKD, YWHAH, FNDC3B, IDS, ZNF655, FMNL2, ECM2, TRIM41, PCSK1, WIZ, TMEM245, MCU, CD2AP, C1QL1, APLP2, TMCO6, BMAL2, EXTL2, BCL2, PDS5B, GNG10, VEGFC, SEPHS1, ZBED3, MBOAT2, SNRNP48, USP21, USP25, TINCR, CARD19, AURKAIP1, MED14, FDFT1, STRN, PRRT1, PCNX4, LRRFIP2, PGBD1, NREP, SEMA3C, CDIP1, BCL3, ITCH, CASC3, PURA, TP53RK, MEGF9, CROT, SAMD10, GIT1, PLEKHA5, RBM26, NNT, CORO1C, SSX2IP, TMEM50B, HABP4, VAMP4, CUL4B, KCTD6, NKTR, PAQR3, CAPRIN2, TMTC1, GNA12, ASAP1, IRF2, OSBPL8, ZNF639, RNF138, RPL28, H2BC15, IMPACT, NPRL3, NDUFB2, TMED8, RAB40B, SORBS2, DNASE1L1, U2AF2, GPR157, RUNX1, PAK2, RWDD1, SDR39U1, STAU2, CAMK2N2, PROSER1, FKTN, TTYH3, PSPH, CNPPD1, MTF1, FOXK2, SLC66A3, TAB3, KIF3B, SELENOT, CYBRD1, IREB2, CRLF3, PTBP2, WDSUB1, KPNA1, GPATCH8, PPP3R1, EIF4G3, TDP2, CALM3, CPM, SMARCA4, HINT1, SKA1, TAB2, CSK, ATF1, VMP1, SLC6A8, DNAJA4, MRPS14, IKZF5, GPNMB, NFIL3, BDP1, SECISBP2, OSGIN2, UBE2K, AGFG1, SEC62, KLHL2, ALAS2, CERK, PIP4K2C, PANK1, NETO2, SLC75A1, MIF4GD, DLG1, B3GALT6, ANKRD9, EXOC4, KCTD13, ABHD16A, DCLRE1C, CTBS, ZNF532, COX4I1, SUDS3, PRR3, SEC31A, CYRIB, SLC2A4RG, RAF1, NLK, LHFPL2, MARCHF6, SPIDR, CAP2, VAMP3, GAS2L1, STAMBP, SUCO, SGTA, RDH10, AJUBA, ILRUN, GALNT2, TMEM120A, TRIOBP, NUDT4, FRAT2, COQ6, VPS36, TRIM8, WIPI2, XPO7, RAB18, ZBTB26, ZBTB44, SLC35A4, BHLHE41, BRD9, DCAF8, AGAP3, HAUS2, MTRR, ZNF451, MRPS16, URI1, CD58, MYT1L, MED13L, IMPDH1, MLLT6, NUAK1, MICAL2, PPP2R5E, PDAP1, DNAJC19, ZFP36, PPTC7, PGBD2, PDPR, AP1S2, SLC41A1, RERE, PNN, ICA1, PRICKLE4, ETS2, ZNF479, GNAQ, BPGM, DR1, PDXK, NR2F2, OGA, ZNF384, DAAM1, SFPQ, TWIST2, DUSP18, FUBP3, SMIM29, FGF2, USP6, SATL1, GNGT1, AGO2, PDE4A, SLC16A4, PANK3, MECR, SLC35F5, ING2, POGLUT3, TAOK3, CAPN15, C21orf91, KCTD15, ARID3A, COPS7B, PPP1R12B, GALNT1, IDE, TRIM26, SLC30A9, APH1A, AGO1, ELK4, SCRN1, WTAP, MTDH, PYM1, MED26, CGGBP1, MEIS2, LHX6, CEP83, RBM22, CDKN1B, SOCS4, PPP3CB, FKBP4, PUS3, BAZ2A, UNC119, TRIP11, FAM3C, ANKH, EIF5A2, CDIN1, REV1, RABIF, MLLT11, CSRNP2, PDCD2, SESN3, FBXO8, AKTIP, ZCCHC14, SOCS6, CDK13, SRSF8, MBTD1, ZNRF1, DCTD, MLX, PIGH, AMMECR1, SH2B3, PTPN4, PLEKHA8, LSM11, PRMT2, PFN2, STX12, CYB5B, KAT6A, FBXO11, ZBED4, DTD2
Column: gb-2006-7-11-r113-S4.xls-U2AF_associated-Gene
Caption: detailing the methods used for sequence analysis of consensus binding motifs. Additional data file **4**  Additional data file 4Lists of the subsets of mRNAs that were subject to sequence analysis of consensus binding motifs and the results of this analysis  Click here for file

Genes (1350): MRPL40, CPT2, CBR4, SCYL1, ZNF184, AARS1, H2AC7, LMAN1, CHRNA5, MRPS5, CHAF1A, TNFRSF10A, KPNA5, GK, CFH, PFKP, DHRS4, ULK4, MYO1B, CSE1L, ARFIP1, GTPBP3, UQCRC2, DYNC1I2, MRPS9, RPA2, ALDH7A1, NELFB, CUZD1, MED8, EIF5B, SLC39A6, GNB4, GTF3C3, KBTBD7, SCO1, GALNS, PLPP1, SLC25A11, ANKRD36, S100P, NIPSNAP3A, TTK, NAA15, REXO4, CLDN7, YTHDC1, SNRPB2, MCM2, ID3, FTSJ3, SMYD3, PPP2R1A, SFXN2, TRAPPC5, AP3S2, RBM28, SAR1B, CDK5RAP3, CLIC4, GDF15, DOCK7, MRPL43, ZFAND6, SQOR, ITGB4, LARS1, EIF2S1, TRIM4, MRPS30, DNER, RSF1, XRCC4, PARP1, AK3, MYBBP1A, HGS, ZFYVE21, KIF22, PCIF1, LOXL2, SEC13, CAT, EXOSC3, TXNDC17, NDUFA10, SNRPA, MRPL52, CDC23, USP47, ATP6V1H, CNOT10, EXOSC1, EZR, NDUFS2, RING1, SLPI, TOR1AIP1, SRPRA, EPS8L2, PSTK, LMNA, USP7, PRPF40A, RNF115, GUSB, IDI2, TKT, BPHL, OIP5, PTGR1, RIOK2, COPE, RDH13, COMMD1, CHD4, WWTR1, FLVCR1, ELAC2, NIPSNAP1, PAGE1, TOR1A, NTS, KPNA2, SEZ6L2, DPPA2, FH, RARS1, IK, TGOLN2, SIRT5, POGLUT2, TPR, PPP2R1B, ZC3HAV1, LARS2, CDKN2C, NCAPG2, NAA16, NOP53, HSF2, BANP, SF3B2, MAST2, MIS18BP1, WWOX, SAMM50, STXBP2, PUM1, MRM3, MSLN, PHAX, RPF2, KIFAP3, POP5, FARSA, AIMP1, COPS4, RSL1D1, AAMDC, PSMB3, CLPB, ETHE1, CYBA, ORC4, CLU, ZNF394, HSPD1, CTSA, NMD3, FBLN1, SEC24C, AHNAK2, STK3, FOCAD, MFN1, RBM25, GABPB2, GBA1, ADSL, HACD3, TUBA4A, C6orf52, PDHB, MCM10, FABP6, ZNF410, TIAM2, TPGS2, TBL3, SEMA3B, SLC35A1, OAT, MED18, VPS33A, ACAA2, NDUFA11, G6PD, TMLHE, CYC1, LIMA1, AHCY, DDX20, ARID4B, ATP11C, ESCO2, HIBCH, CSTF1, NOSIP, APOBEC3B, OSBPL2, GRIPAP1, SCPEP1, H2BC17, MCAM, MDH2, TAF15, PBRM1, ZSCAN21, KATNA1, UBE2M, RFXANK, TRMT5, EIF3M, NUP54, LONP1, ZNRD2, PPP2R3B, CCNF, GFPT1, GLB1, MRPL37, DIAPH1, NDUFAF7, SPOUT1, P3H1, CIAPIN1, TRIO, KYNU, PDSS2, MAGI3, TMEM254, KYAT3, H3C2, ATR, APP, TNPO1, SLC52A2, EIF2B2, HMOX2, LDLR, ATG4B, ZFPL1, BUB1, HPS3, WDR18, CCHCR1, SLC16A1, EEA1, TALDO1, FLII, IGSF8, DHX9, ISG20, TRIM11, ZC3H7A, MADD, BAG3, DFFA, ME2, KLHL11, DYNC1H1, ATRX, TREX1, BPTF, GPT2, CBR1, GTF3C5, P4HA2, JMJD6, IPO11, DOLK, GPKOW, PSMA2, POLRMT, MTBP, WDR33, GCN1, KPNB1, LONRF3, MAP4K5, UBQLN1, CENPE, TEAD4, CFB, COLGALT1, MPZL1, CLCC1, RAD54L, TREX2, STAT5A, FEN1, GFM2, ILF3, BRCA1, GOT1, CPT1A, GTF2F1, LSM14A, TK1, PSMD8, KIF2C, REEP6, POLR1B, ZNF250, PTPRA, ARHGEF18, EME1, SUMF2, EXOC7, AP1B1, CCDC186, ABCB6, BTD, FMC1, ACLY, HAT1, PCSK9, WDR4, EIF2B4, CBR3, TRAF2, DNAJC7, AKAP13, IDI1, AURKA, HSPH1, ANKRD11, MICA, NMI, CDC16, CDC6, TMEM38B, SF3B5, MCM3, SGO2, NOL3, CTPS1, GPATCH1, PYCR2, VPS35, SRA1, TXNIP, SERGEF, CLIP1, EVI5, SMC5, THOC2, PSMD2, H4C12, PEX16, DHFR, DNAJA1, DDX46, RNF25, ZKSCAN5, PACSIN2, ZNF165, PGLS, SUCLG2, PRDX4, TBCE, PREP, NANS, PIERCE1, LAMB1, SLC6A15, YARS2, MED6, PLOD3, USP20, CARD8, TGM2, SPAG4, COPA, MICOS13, ODR4, VWA5A, FBXO2, IMPDH2, NME7, KRT18, OPLAH, GOLIM4, ANXA3, MANBA, MYO5B, ERCC8, DLG5, HACL1, GART, CLN8, HADHB, UTS2, COPS6, MPV17L2, EFTUD2, CENPA, PRKCZ, TFEB, IL27RA, LAMP2, ALDH6A1, COL5A1, FAF1, VPS11, FKBP14, SLC35G2, PTCD2, AFG3L2, ASAH1, COPB1, MTX2, RRP1B, WARS1, EIF3K, KRT7, PSPC1, MRPL54, TAF8, TIMM13, MRPL27, CDT1, MUS81, CENPQ, CNDP2, TIMM23, HCCS, COG8, NAGLU, FAM50A, GPI, SAR1A, EXOC2, TINF2, VTA1, MRTO4, PRIM1, NUP37, TRAPPC4, ALKBH7, AP2S1, RABEPK, KRT8, PPT1, ACOT9, NUP35, CTDP1, DUT, IFT38, SMC2, TFRC, CDC37, NAGK, ANXA2, PDHA1, ILK, FARS2, DCTN2, HTATSF1, ICAM1, PPIE, TMEM184C, HADH, EXOSC7, PGGT1B, NSDHL, MRPL23, PFKL, BAD, PPAT, TIMM21, ZUP1, AIFM2, PCMT1, COQ8A, TIMP1, CRKL, AMACR, FKBP11, PELO, MAGOH, TRMT10C, HDAC8, EIF4G1, CNPY2, THADA, USP3, CD99L2, NOAZFP, THG1L, CASP14, CFHR1, MRPS15, EIF3B, MCM4, ERCC5, ECPAS, RIOK1, RBMX, ECHS1, STAT1, ITPKC, MRPL55, GMPPA, CPSF1, RRM2, PTPRF, PUF60, MRPS18A, EDF1, PIGB, SPOP, RAB20, NAXE, MMS19, CTSD, TTC5, CPSF3, SCCPDH, DDB1, MNAT1, ABHD12, HLA-E, PRPS1, TRAPPC3, PIR, CSNK1D, TTF1, NTMT1, DRG1, IGHMBP2, DHX8, NDUFS7, EID1, TASOR2, WDR12, MRPL53, TPM3, CTSV, CDCA3, DNAJC11, PPHLN1, UFD1, ITPA, ACAT2, HOOK2, TRAPPC12, ITFG1, SPA17, KPTN, SCRIB, TRIM24, PLOD1, TMED1, ITGB1, PLAC1, FOLR1, RNASE4, LGALS1, GRHPR, GATD3, TRIM28, SCAND1, SORD, EED, LRP12, AVPI1, RAB32, ASRGL1, RTF2, KIF26A, CWC27, POLR2L, DMAC1, MGMT, MAN1B1, QSOX1, HYAL1, GINS4, BCKDHB, CENPW, ARL4D, LHPP, SUPT16H, P4HTM, TRNAU1AP, KIF9, PIK3C3, CFAP20, SRPRB, MAMDC2, SURF1, CYFIP1, ASMTL, CSTF2, DDX17, ITPR3, RRP9, MRPL28, RAD51, XRN2, BYSL, BSG, MAPT, EXOC8, ISG15, PEPD, MRPL46, MCM5, H2AC14, GADD45B, C18orf21, FZR1, LRCH1, RNASEH2A, USP4, EHD1, CWF19L2, SURF6, ELP1, PMPCB, NSFL1C, MAN2A1, CYP1B1, TOMM40, ASNS, BRCC3, ETFA, CLTA, ESYT2, ATP23, NDUFS8, SKIC3, GALE, ELP2, NCAPH, CLP1, RTN4IP1, BDH2, DCAF4, H4C3, TBL2, AARS2, ACD, APMAP, GAD1, GEMIN7, EMC1, GPRC5C, USP15, PARP2, SAMHD1, SRR, RIF1, NDUFV3, MCCC2, PSMD4, BCKDHA, ZNF557, ATP5MJ, MAP2K2, ACTN1, UQCRC1, SELENOO, PRPF31, GTF2I, UXT, INSL4, DDX23, OS9, DHTKD1, GPC1, MTFP1, SAFB2, LAMC1, COX5A, SPNS1, PWP1, OSBPL11, FKBP15, TOX4, ATP5F1A, IGF2R, SKIC8, HLA-G, TCP10L, GFM1, CSF2RA, GCAT, JAK1, VARS2, COX6A1, NUP160, PTBP3, NDUFB6, GATB, CDC5L, NUP88, NFX1, GBP2, FAM120A, ZNF143, FERMT2, YME1L1, EHMT2, PSMD3, PRPF8, SPAG9, PTGES2, KAT5, PDCD6IP, ABCF3, CPVL, DCTN1, ID1, HSPB3, HTRA2, MRPL2, SCARB1, MRPL39, SLC39A7, SUN1, FAHD2A, NDUFA1, TUBGCP2, LRPAP1, TRAP1, TSEN34, TXNDC9, THRAP3, PPP3CA, EDEM2, CDC42, EWSR1, SPATS2, EXOSC4, DHRSX, UCK2, CARF, MRPL9, HSPA4, DTNBP1, DND1, GLA, ZNF3, APEH, ZNF160, FER, ACAD9, FUCA1, BLVRA, PDCD4, GGCX, ANKHD1, CDC42BPB, ERP44, NRDC, CARS1, SNX27, EIF3A, HYI, EIF3I, SPINK6, MYO10, WARS2, SART3, NUP43, GLG1, LY6K, NAT1, KBTBD3, PI4KA, EMC9, NPRL2, PLRG1, TIMM10, OSGEP, DHX15, IDH3B, ATP1B3, RNF114, EIF6, SRRT, KEAP1, VRK1, MSH2, NOB1, BKGD, MON1B, MICU2, THYN1, MFAP1, NADSYN1, LUZP1, TRIP10, STX8, MRPL38, KIZ, HMGCL, ITPR1, CRIP1, SF3B1, CDKN1C, ATG12, RAB11FIP1, CP, PYGL, DDX51, QTRT1, C1S, MBD1, TENT5A, HLA-B, UNC93B1, UTP6, DHX40, PLIN3, WHR1, EIF2B3, SFR1, RUVBL2, SELENOK, RPL29, G3BP2, BTN3A3, UBA1, MSMO1, SGCB, MYCBP2, TRMO, CCDC167, CRLF2, MDH1, GSTM3, ECSIT, SLC19A1, FHOD1, KIF3A, PLXNB2, WRAP73, PSMB9, BBS4, CETN3, GPRC5A, USE1, PHF20, BLMH, CCDC22, INPPL1, EXOSC9, DVL1, PPL, SNRNP200, TFIP11, CCT7, KCNK4, WDR1, OSBPL6, EPRS1, FN3KRP, ERMARD, USO1, L1CAM, RIGI, EML4, LIN37, NTHL1, SPTLC1, MRPS12, THNSL1, TAF1B, BCL7C, HK1, RAD51B, METTL1, MRPS31, FAM50B, CEP350, POLA2, ANKRD37, CPNE8, ENDOG, SMOC1, LETM1, LMAN2, RIOX2, MTO1, DPCD, SOD2, NDUFB7, PSMB7, SLC44A1, ECT2, LOX, FASN, INSR, DHODH, OBI1, CFD, SCO2, EXOSC2, SMU1, POLR3A, IDH2, MRPS11, DHX36, CNP, TBC1D16, MSH6, FANCB, RUFY2, UBR2, VPS28, EEF1D, HSD17B4, SLK, INPP5B, NIT2, TBCD, PPDPF, KLF5, SETX, SLC16A3, ECD, ESCO1, CLK3, TAF10, C3, ORC5, CNIH4, FASTKD2, PLIN2, MRPS17, NRDE2, SGSM3, GRN, FEM1A, POLR1C, SNX8, C7orf25, POLE4, BOP1, ERI3, ATP5MC3, TGFBI, PRPF4, GNL3L, PINK1, PKP3, PGK1, ASL, BBX, CCT2, RAMACL, B9D1, PPIG, LAMP1, DDX56, IDH1, OGFR, WDR45, ZW10, TMED9, POLD1, CTNNA1, CCNDBP1, DDX28, PSMC3, NUDCD1, SPART, KLHDC4, ELP3, ZNHIT2, CKB, AKR1C1, TGS1, SS18, PTOV1, TRMT1L, PSAP, TXNRD2, RPP40, RBM10, PRKCI, WFDC1, POLR2B, ECI2, PCCB, FDPS, CLTC, MBTPS1, CASP1, FLNA, PSME4, TSFM, C1R, GPS1, DDX39A, RIT1, ATP6V1A, ACTR8, ARHGDIA, TUBGCP5, CTSZ, KARS1, DAD1, DNASE2, GALK2, ASS1, HSPA5, GGNBP2, PRPF6, LGALS3, TBC1D2, SWI5, PRMT5, PEX3, PLD3, EIF3C, TMED4, HNMT, FUBP1, WDR44, SURF2, CRLS1, GTF2B, NUP188, PWP2, REL, ZNF622, DHPS, TXNRD3, LAMB3, DNAJB12, MAD2L1BP, CDK5RAP2, CHTF18, PDIA3, MACROD1, BPNT1, HEXA, CD59, LAP3, FKBPL, NUP107, CLPX, GPATCH4, TFPI, FAHD1, ASCC1, OCIAD1, TP53I3, RTCB, EDIL3, ALDOA, COG7, CCS, WAPL, ROCK2, PKN2, SND1, NDUFS1, IDH3G, RFC2, CDKN3, MRPL17, GTF3C2, PTCD1, CTSS, PLA2G12A, LANCL1, SUPT6H, TMPRSS3, MCM6, ETFB, MESD, ZNF182, SP110, DLGAP5, TMEM132A, PCCA, FUS, SRP68, PRMT1, ARMCX5, FAS, STIP1, EXOSC5, CHEK2, POLR1H, SNRPG, GOLGA2, PMPCA, POMZP3, CEP41, RNASEH2C, BLM, RPP30, APPBP2, POLR2G, RNF40, CCT4, DPP3, TWF2, CA9, CHCHD5, MIF, BBS2, PPID, DHX38, EXOSC10, SLC27A5, CHCHD1, SNX2, ARMH3, NIF3L1, SNRPC, EDC4, RHOBTB3, NDUFAF1, PRRC2C, UBE2H, AMPD2, RECQL, SUMF1, ALG5, TTC12, LEMD2, KLRC3, ESD, CAPG, BUD23, API5, IFT22, MELK, MKI67, COG4, HACL2, MYOF, PLPBP, MORC2, PLAUR, LRRFIP1, UTP18, TMEM208, PSMD13, SREK1, CLYBL, SDAD1, ALAD, CDK5RAP1, FGG, SIL1, MCF2L, DDX3X, DDX24, GATA2, VPS18, MBD4, GDPD1, DDRGK1, NUDT2, DHX29, GSTZ1, TPCN2, ATE1, SERPINI1, ESS2, COX7B, ACADVL, AIFM1, ADH5, AKR1A1, SAP30BP, ADPRS, CLGN, ADAM15, NGDN, ERCC2, EIF5, HACD1, COMMD4, TRUB2, BLOC1S1, RABAC1, PSMB10, ISYNA1, MAGED2, ZNF8, VCP, LMAN2L, CD163L1, PLPP2, STAT3, PSMB6, WDR36, SSRP1, SAFB, COPB2, COG2, NSMCE1, PSMB8, ATP6V1E1, NFS1, DEGS1, FBXO21, PPIL4, ADAMTS1, SDF2, DPP7, RNASET2, ANAPC7, HADHA, UCKL1, RIOK3, NDUFB11, EPCAM, PSME2, DIXDC1, SYNCRIP, IFNGR1, GLE1, MLH1, RNF149, COMMD3, ANP32A, VDAC3, ASF1A, KRT16, NOLC1, DHX16, NDUFAB1, NDUFA9, ENG, RAE1, MAP1S, NPEPL1, ATIC, CASP4, NUP62, LGMN, EIF2B5, ACTR10, AKR1C3, PPP1R7, HCFC2, UGP2, MEIS1, PHGDH, ROCK1, ALS2CL, APC, MTX1, LLGL2, GALM, EMILIN3, FXR1, CDC45, MRPL57, SLC25A4, NAGPA, NFE2L2, DHRS7, BCS1L, DNM1L, ATOX1, POLR3C, CCDC125, SUCLA2, KIF4A, TIMM17B, SLC27A3, RRM1, TLN2, RMND1, BTN3A2, MRPL12, WDR3, CHCHD6, COX15, NIPBL, SNRNP70, EIF3D, BLVRB, MET, IFT27, NQO1, IRF2BP2, LANCL2, EGFL7, DPH5, NUCB1, DDX1, GSS, RRP1, ANXA6, HSP90AA1, SLC30A5, SMC3, EMC2, GPALPP1, CCDC47, MTIF3, HEXB, PGM3, UQCC1, SUV39H1, PRNP, IMMT, SPAG5, CPAP, UTP14A, CWF19L1, TRIP4, COQ3, TSEN2, GCDH, ATP6AP2, CCT6A, HNRNPU, DDOST, H2AC8, PSMD1, GPANK1, USP10, NSL1, NDC80, SKIC2, DIP2A, CIAO1, MTHFD1, MRC2, XRCC5, DDX54, NUP93, HNRNPM, APOA2, NMT1, TIMP2
Column: gb-2006-7-11-r113-S4.xls-U2AF_control-Gene

Paper: PMC1794580 (part 1 of 2)
